Paper: PMC4308928
Source: Rummagene, which extracts columns of genes from supplementary tables. Genes are given as human symbols even where the study used another organism, and not in the table's order.

Column: 13073_2015_Article_134.nxml--Unnamed_0
Caption: not clear yet whether specific readers of methylated DNA, such as methyl-CpG binding protein **2**  Somatic mutations affecting TET genes in cancerTET genesTET1TET2TET3Epigenetic regulators of TET genesMethyltransferasesDNMT1DNMT3ADeaminase and glycosylaseAIDTDGHistone crosstalk regulatorsOGTIDAX5-mC and 5-hmC readersMBD1MBD4UHRF1Other genes affecting TET functionsMetabolic enzymesIDH1IDH2FHSDH
Genes (11): TET3 FH TET1 TDG IDH1 IDH2 TET2 DNMT3B DNMT3A DNMT1 AICDA
